Paper: PMC8812266
Gene lists read by software from the paper's tables and supplementary files (Rummagene). Names were converted to human gene symbols, whatever the organism studied; row order is not kept.

Column: 12943_2022_1522_MOESM6_ESM.docx-0-
Caption: of PKMYT1 (Fig. 4A). Then, specific primers for these five sites were designed (Table **S1**)  Additional file 6: Table S1. RT-PCR Primer Sequences
Genes (8): ALKBH5, FTO, GAPDH, IGF2BP3, MYH9, NT5E, PKMYT1, PXDN
